Paper: PMC12619402
Gene lists read by software from the paper's tables and supplementary files (Rummagene). Names were converted to human gene symbols, whatever the organism studied; row order is not kept.

Column: 13073_2025_Article_1568.nxml-Table_3-Classical_signature
Genes (20): ADGRG7, FEZF1, GPA33, TM4SF20, TFF1, MUC17, MUC2, GUCY2C, SPINK4, BTNL3, PHGR1, ITLN1, B3GNT6, REG4, KRT20, HMGCS2, SLC13A2, MYO7B, APOBEC1, PRAP1

Column: 13073_2025_Article_1568.nxml-Table_3-Non-classical_signature
Genes (19): CTRC, CPA2, CTRB1, KRT5, TNNT3, FAT2, KRT6A, CPB1, REG1B, CEL, KRT13, CELA3A, TENM2, AMY2A, CTRB2, DNER, CPA1, KRT14, RHCG

Column: 13073_2025_Article_1568.nxml-Table_5-Normal-immune_signature
Genes (29): PRAP1, POU2AF2, VTN, GP2, REG1B, A4GNT, SH2D6, REG3A, MT1H, SLC28A2, SPINK4, REG4, C2CD4B, MUC2, SLC6A19, ITLN1, SLC13A2, PGC, PSAPL1, SLC39A5, APOB, MT1G, PDIA2, HPN, TM4SF20, TFF2, AKR1C4, SLC19A3, ALB

Column: 13073_2025_Article_1568.nxml-Table_5-Activated-ECM_signature
Genes (29): COL6A3, CMKLR2, COL11A1, WT1, SFRP2, FNDC1, IGFL2, MEDAG, FN1, KRT14, MFAP5, OMD, POSTN, COL10A1, LRRC15, XIRP1, FIBIN, EPYC, HSD17B6, COL3A1, GALNT15, GREM1, FAM180A, ADAM12, MAGEL2, COL1A2, ST6GAL2, COL1A1, TIMP3
